Gene lists read by software from the paper's tables and supplementary files (Rummagene). Names were converted to human gene symbols, whatever the organism studied; row order is not kept.

Genes (223): AJAP1, ALX4, AMPH, ANAPC11, ANK1, ANKAR, ANKRD30BL, ARHGAP8, ARHGEF10L, ARHGEF4, ARL9, ARX, AZIN2, BCL11B, BCLAF1, BHLHE22, BLOC1S2, BTNL2, CA10, CACNA1E, CACNA1H, CALY, CBFA2T3, CBLN1, CCL28, CCSER1, CD109, CDH10, CDH11, CDH13, CHP2, CNTN4, CNTNAP4, COL12A1, CRABP1, CRH, CRMP1, CUZD1, CYP11A1, CYP2C19, CYP7B1, DAOA, DBH, DCLK1, DECR1, DEFB125, DIP2C, DLG2, DLGAP2, DMRT2, DNAH11, DPP10, DPP6, DPYSL4, DYRK1B, EBF1, ELAVL2, EN1, EOMES, ERICH3, ETV7, EVX2, FGF14, FLNB, FRMD4A, GABBR1, GABRR1, GAD1, GCM2, GCSAML, GFRA1, GNE, GPC6, GRIN2B, GSTO1, HFE, HLA-B, HLA-DQA2, HNF4A, HOXA10, HOXA11, HOXA5, HOXB5, HOXD10, HS3ST4, HS6ST3, HSPB6, HTR3A, IAH1, IFT27, IRX5, KALRN, KCNJ16, KCNN4, KCNQ2, KLF7, KLK6, KNDC1, KRT15, KRT8, KRTAP13-1, KRTAP19-7, KRTAP21-1, LEPR, LHFPL3, LMF1, LOX, LRAT, LRRC4, LRRC4C, LVRN, LY6K, LZTFL1, MAML2, MAPT, MAS1, MDGA2, MKX, MSRA, NBL1, NEFL, NEFM, NELL1, NETO1, NEUROD4, NKX2-6, NLRP5, NLRP8, NPBWR1, NPR3, NPY2R, NR2E1, NR4A3, NXPH1, NXPH4, ONECUT1, OPCML, OR14J1, OR1D2, OR3A1, OR4E2, PAX2, PAX9, PCDH10, PCDHA1, PCDHA10, PCDHA13, PCDHA3, PCDHB1, PCDHB4, PCLO, PIEZO2, PIWIL4, PLCB4, PLXDC1, POU3F4, PPDPF, PRDM16, PRDM2, PRKCZ, PROKR2, PRSS3, PTPRN2, RASA3, RBFOX1, RDH13, REM1, RNF175, ROBO2, RORB, SATB2, SCD, SDK2, SEMA6D, SERPINH1, SIX6, SKIDA1, SLC18A1, SLC6A1, SLC6A3, SLC6A5, SLIT2, SLITRK1, SLITRK2, SLITRK3, SND1, SOHLH1, SPAG6, SPG7, SPMAP2, SSTR3, ST3GAL1, STK32C, SYNJ2, SYT13, TAS2R38, TBX19, TBX22, TBX4, TEAD3, TFAP2B, THEM6, THSD7B, TLX1, TMEM37, TSC22D1, TSNARE1, VAX1, VGLL4, WFDC6, WNK2, WNT3, XKR6, XRCC2, ZFPM2, ZIC1, ZIC3, ZIC4, ZNF175, ZNF300, ZNF470, ZNF606, ZNF785
Column: pone.0315549.s001.xlsx-genes_for_GO-DNAm_placenta

Genes (39): AHSP, APOLD1, CARHSP1, CDK17, COG1, DNAJA4, DOK1, EVA1A, FAM217B, GALNT17, GNB3, GRM4, GRSF1, HS6ST3, KCNA1, KCTD13, KLF1, LMAN1L, MBD3, MTHFS, OCIAD1, OVOL1, PPM1D, PPOX, PSMD5, PSME4, PTGDS, RASSF8, S1PR1, SLC13A2, SLC5A1, SORD, STEAP1, SUFU, TMED9, TREML1, WRAP73, XIRP1, ZNF784
Column: pone.0315549.s001.xlsx-genes_for_GO-DNAm_birth

Genes (91): ABHD17C, ABR, ACACA, ADGRL1, AFF3, AGAP1, AHCYL2, AOPEP, APBA1, APPL2, ATL2, BCR, BOC, CADM2, CAST, CCDC14, CELF4, COL23A1, CORO1C, CPM, CSNK1G2, CYP2F1, DIP2A, DIPK1A, DLX5, DPP9, DPYSL4, EFNA5, ENTREP2, ETV3L, FCAR, FLNB, FRAS1, GABPA, GLI2, GRK7, H2AC11, H2BC11, HCK, HERC2, HSBP1, HYI, IFT56, IGF2BP2, ILDR1, KANSL1, KDM2A, KLHL2, LEFTY2, LGI4, MROH5, MTMR2, NCAM2, NOXO1, OAZ1, OR2V1, PAPOLA, PARP14, PDIA4, PELI2, PHKG2, PPARGC1B, PPP1R7, PRPF3, PRRT1, RAB5B, RASA3, RASGEF1B, RASSF1, RELN, RUNX2, SCRN1, SEC14L1, SELP, SKAP1, SP9, SPRY2, STAMBPL1, STK32C, SZT2, TATDN3, TCF12, TCF7L2, TIPARP, TMEM64, TRIM15, TRIO, TTLL5, WASF3, ZBTB12, ZNF438
Column: pone.0315549.s001.xlsx-genes_for_GO-DNAm_adol_adult_saliva

Genes (33): BTBD3, CD177, COMT, CRYZ, DOCK1, DPH7, EDN2, GLB1L3, HLA-DPA1, IGF1R, INAFM1, IRAK4, KCNA4, KIF13B, L3MBTL4, LAMTOR2, MARCHF11, MTA1, OR1G1, PDE3B, PIEZO2, PSMA1, RAB8B, RPSA2, SLC9B1, ST6GAL2, TM6SF1, TMEM45B, TUBA1C, TXNRD2, TYW3, UBQLN4, ZCCHC2
Column: pone.0315549.s001.xlsx-genes_for_GO-DNAm_child_adult_blood

Genes (59): AMPH, ARX, CA10, CBFA2T3, CBLN1, CDH11, COL12A1, CRMP1, CYP11A1, DBH, DMRT2, DPP6, DPYSL4, ELAVL2, EN1, ETV7, EVX2, GCM2, HNF4A, HOXA10, HOXA11, HOXA5, HOXB5, HOXD10, KCNN4, KLK6, LRAT, LRRC4C, NEFL, NEFM, NETO1, NPBWR1, NPR3, ONECUT1, OR1D2, OR3A1, PAX9, PCDHA1, PCDHA3, PIWIL4, POU3F4, PPDPF, PRSS3, ROBO2, SEMA6D, SIX6, SLC6A5, SLIT2, SLITRK2, SOHLH1, SPAG6, SPMAP2, SSTR3, TBX19, TBX22, TBX4, ZFPM2, ZIC1, ZIC3
Column: pone.0315549.s001.xlsx-He_2016-PLACENTA_-_sFGR

Genes (53): ARX, CA10, CBFA2T3, CBLN1, CDH11, COL12A1, CRMP1, CYP11A1, DBH, DMRT2, DPP6, DPYSL4, EN1, ETV7, EVX2, GCM2, HNF4A, HOXA10, HOXA11, HOXA5, HOXB5, HOXD10, KCNN4, KLK6, LRAT, LRRC4C, NEFL, NEFM, NETO1, NPR3, ONECUT1, OR3A1, PAX9, PCDHA1, PCDHA3, PIWIL4, POU3F4, PPDPF, PRSS3, ROBO2, SEMA6D, SIX6, SLC6A5, SLIT2, SLITRK2, SOHLH1, SPMAP2, TBX19, TBX22, TBX4, ZFPM2, ZIC1, ZIC3
Column: pone.0315549.s001.xlsx-He_2016-Unnamed_3

Genes (5): AMPH, CYP11A1, ELAVL2, OR1D2, SPAG6
Column: pone.0315549.s001.xlsx-He_2016-Unnamed_6

Genes (149): AJAP1, ALX4, AMPH, ANAPC11, ANK1, ANKAR, ARHGEF10L, ARHGEF4, ARL9, AZIN2, BCL11B, BCLAF1, BHLHE22, BTNL2, CACNA1E, CACNA1H, CALY, CCL28, CCSER1, CDH10, CDH13, CHP2, CNTN4, CNTNAP4, CRH, CUZD1, CYP11A1, DAOA, DECR1, DIP2C, DLG2, DLGAP2, DNAH11, DPP10, DYRK1B, EBF1, ELAVL2, EOMES, ERICH3, FGF14, FLNB, FRMD4A, GABBR1, GABRR1, GAD1, GCSAML, GFRA1, GNE, GPC6, GRIN2B, GSTO1, HFE, HLA-DQA2, HOXD10, HS3ST4, HS6ST3, HSPB6, IAH1, IRX5, KCNJ16, KCNQ2, KNDC1, KRT15, KRT8, KRTAP21-1, LEPR, LHFPL3, LMF1, LOX, LRAT, LVRN, LZTFL1, MAML2, MAPT, MAS1, MDGA2, MSRA, NBL1, NELL1, NEUROD4, NLRP5, NLRP8, NPY2R, NR2E1, NR4A3, NXPH1, NXPH4, ONECUT1, OPCML, OR14J1, OR1D2, OR4E2, PAX2, PCDH10, PCDHA10, PCDHA13, PCDHB1, PCDHB4, PCLO, PIEZO2, PLCB4, PRDM16, PRDM2, PRKCZ, PROKR2, PTPRN2, RASA3, RBFOX1, RDH13, REM1, RNF175, RORB, SATB2, SDK2, SERPINH1, SIX6, SKIDA1, SLC18A1, SLC6A1, SLC6A3, SLIT2, SLITRK1, SLITRK3, SPAG6, SPG7, ST3GAL1, STK32C, SYNJ2, SYT13, TAS2R38, TEAD3, TFAP2B, THSD7B, TLX1, TMEM37, TSC22D1, TSNARE1, VAX1, VGLL4, WFDC6, WNK2, WNT3, XKR6, XRCC2, ZIC4, ZNF175, ZNF300, ZNF470, ZNF785
Column: pone.0315549.s001.xlsx-Roifman_2016-Unnamed_1

Genes (85): ALX4, ANKAR, ARL9, BHLHE22, BTNL2, CACNA1E, CCL28, CCSER1, CDH10, CDH13, CHP2, CNTN4, CNTNAP4, CRH, CUZD1, CYP11A1, DECR1, DIP2C, DNAH11, DPP10, EOMES, FGF14, FRMD4A, GABRR1, GPC6, GSTO1, HFE, HLA-DQA2, HOXD10, HS3ST4, HS6ST3, HSPB6, IAH1, IRX5, KNDC1, KRTAP21-1, LHFPL3, LMF1, LOX, LRAT, LVRN, LZTFL1, MAML2, MAS1, MDGA2, NEUROD4, NLRP5, NLRP8, NPY2R, NXPH1, NXPH4, OPCML, OR14J1, OR1D2, OR4E2, PCDHB1, PCDHB4, PIEZO2, RASA3, REM1, RNF175, RORB, SDK2, SERPINH1, SKIDA1, SLC6A1, SLC6A3, SLITRK1, SLITRK3, STK32C, SYNJ2, TAS2R38, TEAD3, TLX1, TMEM37, TSNARE1, VAX1, WFDC6, WNK2, WNT3, XKR6, ZNF175, ZNF300, ZNF470, ZNF785
Column: pone.0315549.s001.xlsx-Roifman_2016-Supplementary_Tables

Genes (57): AHSP, APOLD1, ARHGAP8, BLOC1S2, CARHSP1, CBLN1, CD109, CDK17, COG1, CRABP1, CYP2C19, DEFB125, DMRT2, DNAJA4, DOK1, FAM217B, GALNT17, GNB3, GRM4, GRSF1, HLA-B, HS6ST3, HTR3A, IFT27, KALRN, KCNA1, KCTD13, KLF1, KRTAP13-1, KRTAP19-7, LMAN1L, LY6K, MBD3, MKX, MTHFS, OCIAD1, OVOL1, PLXDC1, PPM1D, PPOX, PSMD5, PSME4, PTGDS, RASSF8, SCD, SLC13A2, SLC5A1, SORD, STEAP1, SUFU, THEM6, TMED9, TREML1, WRAP73, XIRP1, ZNF606, ZNF784
Column: pone.0315549.s001.xlsx-Gordon_2012-Unnamed_12

Genes (8): AHSP, CDK17, EVA1A, FAM217B, GALNT17, S1PR1, WRAP73, XIRP1
Column: pone.0315549.s001.xlsx-Gordon_2012-Unnamed_18

Genes (32): ADGRL3, ADRB3, ADSS1, ANPEP, ATP7B, C1QBP, C1orf21, CLDN10, COL4A1, COL5A2, CP, CPOX, CYP26B1, DDX5, EEF1AKMT3, GAS6, KLHL22, LEPROTL1, PDIA2, PDLIM4, PIAS4, PTGIS, PTGS1, RER1, RETREG1, S1PR4, SH3RF3, SLC2A3, SLCO4A1, SMIM3, STRADA, TNFRSF10B
Column: pone.0315549.s001.xlsx-Gordon_2011-Unnamed_1

Genes (300): ACADM, ACBD3, ACOT13, ACRBP, ADNP2, ADPRM, ANXA5, AP3M2, AQP10, ARHGDIA, ARPC1B, ATF3, ATP6V0E1, ATP9A, BAG4, BAG5, BANF1, BCL2L11, BCLAF1, BLTP3B, BPTF, C12orf76, C19orf33, C3orf38, CA2, CASZ1, CAVIN2, CBLL1, CCL28, CCL3, CCL3L1, CCL3L3, CCL4L2, CD28, CD79B, CDC14B, CDC25B, CDC42SE2, CDK7, CEBPZ, CFAP20, CIRBP, CLC, CLDN1, CLDN5, CLDND1, CLDND2, CLEC1B, CLEC2B, CMBL, COMT, COPB2, CPD, CRY1, CRY2, CSE1L, CSF2RA, CSNK1D, CTSZ, CTTN, CXCL8, DAB2, DCTN6, DENND11, DHRS3, DIP2B, DLK1, DLST, DNAJB6, DUSP8, DYNLT1, DYRK2, ECI2, EEIG1, ELF1, ELF2, ENC1, EPDR1, EPHX2, ETFA, ETNK1, F13A1, F2R, FABP5, FASTKD5, FBXO32, FBXO33, FCER1A, FEM1B, FEM1C, FFAR2, FGL2, FHIP2A, FSCN1, FXR1, GID8, GMEB2, GMFB, GNE, GNG11, GP9, GPR183, GPRIN3, GUCY1A1, H2AC6, H2BC12, H2BC5, H3C10, HDC, HDDC3, HES1, HIPK1, HNRNPAB, HNRNPC, HNRNPH1, HRK, HSPA14, HSPA1B, HSPA6, HSPA9, ICAM4, IKZF5, IL1B, IL1RN, ILK, INKA1, INTS12, ITGB5, JADE1, JAM3, JMY, KANSL2, KLF10, KLHDC2, KLHDC8B, KLHL24, KLHL6, KLRB1, KRT73, LAPTM4B, LAT2, LCN2, LEPROTL1, LIMS1, LINS1, LSM14A, LST1, LTV1, MAP3K7CL, MAPK1IP1L, MAPRE1, MED10, MED6, MEIS1, MEX3B, MGAT4A, MGST3, MMGT1, MNDA, MOB4, MPL, MRPL20, MRPS11, MRPS31, MTCH1, MTMR6, MTX3, MYB, MYOF, NAMPT, NDUFA8, NDUFAF5, NECAP1, NGDN, NIP7, NOL11, NRGN, NUP54, OCIAD2, OTULINL, PACS1, PAG1, PARVB, PAXBP1, PCLAF, PDCD2, PELI1, PGRMC1, PIGA, PNO1, POLR1C, PPBP, PPM1B, PPP1R2, PPTC7, PRDX3, PRMT2, PRNP, PRRC1, PSMB9, PSPC1, PTCRA, PTPN1, PTPN6, PTPRA, PVALB, RAB11FIP2, RAB30, RAB32, RABGGTB, RAD23B, RAE1, RAMAC, RBBP6, RBM15, RELB, RFC1, RGPD5, RGS18, RHBDD2, RLF, RMP24, RMP64, RNASEH1, RNF38, RNGTT, RNMT, RPL32, RSL24D1, RSRC2, RUFY1, RWDD1, SAR1A, SBDS, SEPTIN5, SETMAR, SFT2D1, SH3BGRL2, SIAH1, SLC10A2, SLC25A36, SLC61A1, SMDT1, SNIP1, SNRNP200, SNRNP27, SNRPA1, SON, SPINK2, STAT3, STK4, SUV39H1, SYS1, SYTL4, TADA1, TBC1D15, TCEAL9, TENT4B, TIPARP, TMEM140, TMEM167B, TNFRSF13B, TNNC2, TOR1AIP1, TP53INP1, TPST2, TRAK1, TREML1, TSC22D1, TSPAN9, TST, TYMS, UBE2L3, UBE2N, UBE2Q2, UBE2T, UCK2, UHRF1, USP36, USPL1, VCL, VHL, VPS37B, WDFY1, WDR48, WTAP, YTHDF1, ZBED4, ZBTB33, ZC3H15, ZFAND2A, ZNF101, ZNF136, ZNF207, ZNF256, ZNF296, ZNF317, ZNF329, ZNF518B, ZNF586
Column: pone.0315549.s001.xlsx-Gordon_2011-Unnamed_10

Genes (35): ABHD17C, ADGRL1, AGAP1, AOPEP, APBA1, APPL2, BOC, CADM2, CELF4, CORO1C, CPM, CYP2F1, DIP2A, GLI2, H2AC11, HERC2, HSBP1, IGF2BP2, KANSL1, KLHL2, MROH5, PAPOLA, PDIA4, PHKG2, PPARGC1B, PRRT1, RAB5B, RASA3, RASSF1, RUNX2, SKAP1, STAMBPL1, TIPARP, TRIO, ZNF438
Column: pone.0315549.s001.xlsx-Souren_2013-Supplementary_Tables

Genes (48): ABR, ACACA, AHCYL2, ATL2, BCR, CAST, CCDC14, COL23A1, CSNK1G2, DLX5, DPP9, EFNA5, ETV3L, FAM20C, FCAR, FLNB, FRAS1, GABPA, GRK7, HCK, HYI, ILDR1, KDM2A, LEFTY2, LGI4, MTMR2, NCAM2, NOXO1, OAZ1, OR2V1, PARP14, PELI2, PPP1R7, PRPF3, RASGEF1B, RELN, SCRN1, SEC14L1, SELP, SP9, SPRY2, STK32C, TATDN3, TCF12, TRIM15, TTLL5, WASF3, ZBTB12
Column: pone.0315549.s001.xlsx-Casey_2016-Unnamed_4

Genes (5): AFF3, DPYSL4, FAM20C, SZT2, TCF7L2
Column: pone.0315549.s001.xlsx-Casey_2016-Unnamed_8

Genes (12): BTBD3, DOCK1, INAFM1, IRAK4, KCNA4, MARCHF11, MTA1, RAB8B, RPSA2, SLC9B1, ST6GAL2, TM6SF1
Column: pone.0315549.s001.xlsx-Danish_Twins-data_available

Genes (17): BTBD3, COMT, CRYZ, DOCK1, INAFM1, IRAK4, KCNA4, L3MBTL4, MARCHF11, MTA1, RAB8B, RPSA2, SLC9B1, ST6GAL2, TM6SF1, TXNRD2, TYW3
Column: pone.0315549.s001.xlsx-Danish_Twins-Unnamed_10

Genes (6): HLA-DPA1, IGF1R, KIF13B, OR1G1, PIEZO2, TUBA1C
Column: pone.0315549.s001.xlsx-UK-Unnamed_3

Paper: PMC12629465
